Paper: PMC6627005
Gene lists read by software from the paper's tables and supplementary files (Rummagene). Names were converted to human gene symbols, whatever the organism studied; row order is not kept.

Column: mmc2.xlsx-BM_down_2-Gene_symbol
Caption: et al., 2016 (Figure S2A). As shown by RNA sequencing analysis on FL LT-HSCs (**Table S2**)  Table S2. Gene Expression Analyses in Fetal Liver HSCs in Control and Dpy30 KO Background
Genes (413): SLC26A1, SUMO3, FSCN2, CD248, CBARP, KCNQ1, TMEM106C, ZKSCAN7, LRIG3, FLYWCH2, CENPV, CDK18, RAB40B, TSNAXIP1, HOMER3, ST6GALNAC3, PTK7, LMBR1, GRHL1, ANPEP, TBX4, CPNE2, EGFL7, PPL, RAB13, CCDC40, PER2, SAMD1, SRC, CD72, PLEKHN1, PDLIM2, POMGNT2, GEMIN6, INHA, NPHP4, SEC61B, ERICH5, COMTD1, ADAMTSL5, SLC12A4, TGM2, KCNN4, WWTR1, PDE1A, ACADVL, CACNB1, SLC29A2, NSMCE3, GDPD1, RETSAT, DUS3L, FBXL4, ADAM8, TRIP6, STX2, LHFPL2, BCL7A, BAG2, NDUFAF5, MEX3D, RTKN, NLGN2, MICAL3, KCNH2, CAMSAP3, CENPW, DEF8, SRPK3, CLEC2D, DNAH1, AP5S1, WDFY2, STX11, PIM3, YJU2, ARFRP1, ADPGK, ST3GAL4, NIT1, CPSF4L, NECTIN1, DDI1, HAGHL, PSMG1, SELENOM, EPOR, ALKBH2, BEST1, ZAN, NCS1, APH1A, RCN3, YJU2B, CARS1, FABP4, ST6GALNAC2, MARCHF3, LRRN3, RGS14, FGD2, CTTN, LCK, GDF3, CRYAB, TBXA2R, CHML, TMEM190, PHLDB2, GMPPB, CTTNBP2NL, HOXA9, TBC1D25, INHBA, AVPI1, SERPIND1, C2CD2L, NHLRC1, SPRED3, ADNP2, PPP1R3F, IGFBP5, GNAO1, OTUB2, CLIP3, TGFB1I1, FAT1, PLSCR3, OTOS, MIIP, RBP1, NXT1, GPR180, CCDC85C, OMD, KLHL13, MIF, FOXP3, ABTB3, ELAC2, HOXA6, ESM1, NRAP, RPS6KC1, RIDA, NECTIN4, ITGB1BP1, PLAG1, ECM1, DENND2B, SMCO4, TTLL3, COX6B2, SLA2, ARV1, GLB1L, TMEM107, SNX16, CPXM1, EID2, KRT18, SPARC, PTPRS, LRRC49, CRISPLD1, ADGRF5, TRPV3, AQP9, RAD54B, CASKIN2, AGAP3, EPCAM, SERPING1, SPTBN4, ASB16, GSTM2, UBA7, ROBO1, PARD6G, LAMA5, CCND1, PADI4, PLA2G6, FGFR2, TMEM191C, PRKAA2, GRWD1, CARMIL3, IP6K1, LAMB2, MRPS24, FKBP11, MCF2, FAM89A, DGUOK, CDKL5, PLA2G4C, SLC16A2, FBXO44, ZCCHC3, SLC17A9, CRYBA1, FGF11, MAGED2, CNN3, PLEKHG5, MPPED2, POMK, CDCP1, NID1, LAMA4, MAGI1, SHTN1, PRRT1, CCDC167, LMNA, IRAK1BP1, SIGIRR, PHLDB1, ZBTB16, NRARP, SLC38A5, PPP1R14C, COL10A1, SYNJ2, TMEM256, LARGE2, PRAF2, SDSL, ZNF235, RNF17, TPRN, PTPRF, PLXNA1, SMAD6, ARHGEF10, SCRN1, RHBDF1, POLG, ZBTB46, PAK6, ARMCX4, SFXN5, PKN3, CAP2, BHLHA15, SYNGAP1, MAP10, EBF3, RIN1, CDC25B, DCBLD1, PYROXD1, TIE1, ADAM12, ACADS, NUPR2, PLPP3, TENM4, TSEN34, SDHAF3, FER1L5, VPREB1, TJP3, TMEM101, RCOR2, PINX1, BEX1, LPAR2, UNC45B, SEMA6A, SERF2, MAP1B, ADAT3, SMIM11, MARVELD2, GUCA1A, DUSP4, EVC2, LEPR, PRDX4, TRMT10C, CCDC9, CXCL12, HS3ST3B1, SULT2B1, LPAR5, FAH, NUPR1, PYCR3, PTN, DNLZ, MARCKSL1, PSMA8, MMP11, TRAPPC4, PHF19, PDGFB, ECSCR, SLC5A6, FXYD4, RMDN2, TMEM150A, HSPA12B, PGAP3, RIMS3, NHERF2, ACSL6, ACACB, APC2, ACP4, RFC5, STAB2, CMSS1, RAPGEF4, SERPINF1, TLCD1, HGFAC, DNM1, PTCH1, IL4, MYO15A, NT5DC2, CORO2B, SELENOW, TTC23, ABHD6, GALNT12, CHAF1A, PTPN3, LONRF3, TMEM255A, RYR1, TBR1, OBSL1, HOXA10, NPDC1, VCPKMT, TGDS, ADGRG2, FBXW10, FOXD2, PEPD, PGAP4, GAS6, SMIM5, FSD2, WDR53, MMP14, PTK2, SYNGR1, RECQL4, COG7, BCAM, ZCCHC18, MYH10, BDH2, COL1A2, VASH2, RASSF7, COPZ2, CEP41, BEND3, LIFR, BEX4, CTPS1, CAVIN1, SCRN3, NUS1, ALDH1A1, GNB1L, EEPD1, CACNA1A, CACNA2D2, TLE5, TFCP2L1, LEMD2, PAQR4, IGSF3, NTPCR, STARD13, INPPL1, MIF4GD, GET4, PHETA2, RENBP, MUC13, NAP1L5, PBX3, PROKR1, SMAGP, TMEM53, GTF2H4, VDR, PTMS, TMEM278, CACNA1D, HEBP1, WDR55, PRG2, GNAI1, KHDRBS3, ADCY6, FJX1, CYP1B1, IGDCC4, KBTBD12, ALS2CL, PDLIM7, VILL, PDCD4, PPCDC, DCTD

Column: mmc2.xlsx-BM_up_2-Gene_symbol
Caption: et al., 2016 (Figure S2A). As shown by RNA sequencing analysis on FL LT-HSCs (**Table S2**)  Table S2. Gene Expression Analyses in Fetal Liver HSCs in Control and Dpy30 KO Background
Genes (474): NKG7, MS4A3, ITGA2, CD52, TCP11, FCGRT, TRIM16, SPRY2, KLF2, DUSP10, CPEB3, TOX, GAPT, FOXP2, ZFP3, NXPH1, EFCAB5, ORM2, B4GAT1, MAGI2, GCSAM, HAGH, CSF3R, TRIM9, CNRIP1, CCPG1, MCEMP1, RGS2, SPAG6, LTB4R, ALKBH4, LIPH, NCF1, HDC, AHR, DNAH12, DMKN, TMEM86A, S100A8, ALOX5, SIAE, DOCK10, IL13RA1, ELANE, ABRAXAS1, RPS6KA2, RAB36, MSR1, M1AP, ARID5A, FAS, PRSS57, MILR1, TTC21A, ST8SIA6, TIAM2, TBC1D30, ENAH, B3GNT8, TLR7, KIAA1217, NEUROD4, CD79A, TMEM258, NLRP3, POU2AF1, ASB14, ALDH4A1, CDK5, PODNL1, MEFV, CD244, IL1R2, PGR, EBF1, CHRNE, GALNT3, COMMD1, ICOSLG, GRAP2, KCNIP3, MED26, TAGLN, CPNE1, ELOVL7, PRUNE2, BAX, SNX7, IL1R1, PDGFRB, TSPAN2, IRAG1, APOC1, TMEM51, VLDLR, FFAR2, DOK3, CST7, SMIM3, MEST, ALPK1, PWWP3B, RUSC1, ZCWPW1, CCL5, ANO10, AMDHD2, ARHGAP6, PRDM1, TMC8, P2RY6, BBS1, KCNJ5, ASIC1, LRP1, SLC26A9, CDKN1A, INPP5B, CEBPD, FAABTP, BCAS1, RUNX1T1, NCAM1, BIN1, RAB19, FAM221A, DPT, S100A4, SELE, STX8, GRIN3A, CARD11, ARX, CCR1, RASIP1, PGLYRP1, SNX20, CASS4, RNLS, HS6ST2, NUDT12, SOX5, DGAT2, GNGT2, GFRA2, VANGL1, MUC5B, PDCD1LG2, PPP1R13L, GLYCTK, STX18, RAB7B, SHE, SLC15A2, ATF3, TCF7, CD28, TTN, B4GALNT2, ENC1, MRPL21, CLEC5A, CTSF, MS4A1, RAG2, SQOR, ATP8B4, FCSK, C3, MUS81, ARMC2, PTGS2, FCER1A, TESPA1, CPM, SLC31A2, IGSF6, SPA17, SRGAP2, AOAH, CHL1, CXCR3, ACRBP, SLC35D3, EVL, CDC42BPG, EVI2A, NR6A1, GK5, MOCOS, GPR15, ADAMTS7, KCNJ15, CNDP2, VAMP1, NR4A2, DRC9, PCYT1B, PAX5, HCST, CCL2, EPHX1, TXLNB, KRT80, ID2, PROM1, CEP126, PIGF, KCNK12, CTSG, ART4, OMP, ATP8B1, BEND6, TECPR1, ZNF250, RORC, USP35, FAM3B, TNNT1, SH3TC1, DNAH6, CADM3, SLC43A2, CPEB2, DTX4, FAR2, ATRNL1, ITGB3, UBASH3A, RSPH4A, ROBO3, PDGFC, CD177, SGSM2, PKD1L3, GNPTG, SEPHS2, NEDD9, USP18, PMEL, TLR8, REL, TBC1D2, MGAM, SUOX, CCL4, PPBP, DTNA, CEBPE, EDARADD, ARSB, PIK3R6, ANKRD9, DGKI, PPP2R5D, HAAO, ABHD15, ICOS, TMEM106A, DHRS3, RSPH9, NUCB2, IL18R1, GPC4, PLAC8, ACR, CUBN, FCRL1, MREG, SGMS2, SLC6A9, JAML, SPIN4, FGR, KLF7, OSM, VSIG10L, MSRB1, IL20RA, CMYA5, CLEC4E, ADGRE1, DXO, CEP85L, GCNT4, SERPINE2, KREMEN1, CMTM8, POLR2J, STOML2, FADS3, GDA, IKBKE, TMEM144, TRPS1, TMEM220, OTOGL, XDH, CITED2, RASGRP3, STIMATE, ARHGAP8, LIN28A, PLXNB3, RGCC, ACP3, TMEM243, MYL11, CD3E, ROPN1L, RAB4A, JPH1, AXDND1, CCDC142, CYP4B1, DDAH2, AP1S2, KLHL32, VPREB3, KDR, NRG2, CCR9, MEX3B, HSD11B1, SNX31, CD38, RHOJ, GALE, TERB1, SHANK2, SLC7A8, ADGB, OTULINL, RTN4RL1, LCN2, F10, IL2RB, PCDH7, GSTK1, FAM181B, GPR160, NCAM2, DHRS7, NRG1, GSN, MSRB2, IL36R, PLEK, PAFAH1B3, KLK8, MTRF1, TM6SF1, GALNS, VARS2, LRP11, SLAMF7, RNF150, THBD, TMIGD3, CALR3, ABCA13, NRP2, COL9A3, STING1, RAG1, IGF1, ARL8A, MIEF2, KCNJ2, TMEM74B, CD226, PEF1, CITED4, SLC2A8, PCED1B, TRIM68, DGKK, SCN3B, TMEM52B, FARP1, MPO, ABCA4, SPR, PNPLA1, NLRC4, NRGN, TCN2, CPA3, IL18RAP, CPED1, MPPE1, CLEC1B, ANKRD50, TREM2, PROS1, MAP2, RUFY4, RBFOX1, SCN11A, LRRC27, SLC28A2, THSD7B, RANBP3L, RAPGEF3, GRAP, TRIM2, VPS37C, ZDHHC7, VPS33A, CYBB, CRISPLD2, GRM1, ZCCHC24, COL28A1, GPR141, SNAP47, ST8SIA1, AGER, BRSK1, APOLD1, UBLCP1, CASP6, CIAO2B, TLR9, ABCD2, BTNL9, CSRP2, SPEF2, SEMA6B, CLNK, LYPD6B, TGM3, SORL1, LCA5, CLEC4D, PIM2, DLG2, IKZF3, CRISP3, SLCO4C1, TG, MYLK3, CX3CL1, KIF17, BRDT, CHSY3, SCIN, AFP, DSP, SYTL2, SLPI, OLR1, CD69, IL7R, RNASEH1, DEDD2, DMAP1, TSPO, ADGRG3, DIRAS2, CELF3, PYHIN1, PPP3CC, TULP4, HECTD2, SOCS1, CSF1, GPC2, NKAPL, CASK, NIBAN3, RBM4, SATB1

Column: mmc2.xlsx-BM_down_1_5-Unnamed_0
Caption: et al., 2016 (Figure S2A). As shown by RNA sequencing analysis on FL LT-HSCs (**Table S2**)  Table S2. Gene Expression Analyses in Fetal Liver HSCs in Control and Dpy30 KO Background
Genes (903): ARMCX4, EPCAM, EIF4G1, SAMD1, HS3ST3B1, PARVG, UTP18, NECTIN4, AMIGO1, RGL1, NUFIP1, ARHGEF10, SMIM5, RAPGEF4, GTF2H4, MAP3K14, LIMK1, GRSF1, MEX3A, NDUFA1, SLC29A1, SEMA6A, C2CD2L, VILL, SERPINF1, ALDH2, DEF6, LCK, ARV1, SLC25A13, PROKR1, PRG2, ABI3, PCYOX1L, BMP8B, PTPN3, LONRF3, MFSD12, NSMCE3, RPS6KC1, TMEM216, PKN3, POLE2, MLLT11, SDHAF3, ZMYND19, MST1, CELSR2, OTOS, MIF4GD, DAPK1, WDR75, BTG3, IVNS1ABP, PLPBP, TARDBP, CDK4, DUSP4, DPP7, PINX1, RAB11FIP5, ADCY7, PER2, TMEM256, ZNF18, SEC14L1, LPAR2, TRMT10C, FLYWCH2, IP6K1, PDIA6, SH2D4A, ST3GAL4, APBA3, ICAM2, GAS6, METTL22, PSMG3, PLAG1, ADCY6, TMEM190, PIAS3, SPRED3, SUCLA2, ELP6, GDPD1, STX11, CHPF2, CDCA4, OBSL1, TMEM53, AP5S1, SGSH, PYCR3, RENBP, TLE5, CCDC86, COPZ2, EBF3, LMO2, MARCKSL1, LRIG3, ST6GALNAC4, HOXA6, ZCCHC3, TMEM150A, EHD3, SLC29A2, CDC34, ACACB, ELOVL1, COL10A1, HOXB6, NUS1, SFI1, ADAM22, GLB1L, CAMTA2, EID2, LRRK1, WDR46, SUMO3, TRPV3, SNRNP25, JMJD8, PLPP3, ZNRD2, KCNJ13, RAB40B, CCDC40, NTPCR, MYO15A, ZPBP, DNM1, MAMDC4, APC2, IER5, KCNN4, PRDX6, SLC45A4, NOP2, NFATC2, PPP1R9A, ALKBH2, CASKIN2, FOXP3, MYO1G, ADAM12, MGLL, HK2, NDRG2, HSPE1, MCF2, DPY30, GTF2IRD1, PDGFB, UNC119B, MYBL2, ERCC4, ADPRH, BLTP3A, IGDCC4, CPXM1, FAM89A, PSMD1, KBTBD12, SPO11, RANGAP1, RASSF7, STAR, LRRC49, INHA, APRT, PLSCR3, GPR180, VPREB1, MMP14, LEKR1, TRIP6, SPC25, COL17A1, TSEN34, ZCCHC18, TXNL4A, KRT18, ACSL6, CTPS1, TMEM107, MPPED2, PPP2R3C, GMPPB, BAG2, LMBR1, PEPD, SNX16, CDCA5, MOB2, ARHGEF39, EID2B, CDCP1, SSX2IP, CLIP3, ST6GALNAC2, SERPIND1, NLGN2, LTBP4, SHTN1, NFIC, PARP3, CHST14, ACLY, CRISPLD1, WDFY2, POMGNT2, GPT2, PSMG1, NAP1L5, TBR1, NT5DC2, NID1, BCAM, STAB2, FANCA, SKIC2, TMA16, CYP7B1, ALKBH7, TGM2, MRPS12, NUDT19, RYR1, PRMT3, DCAF10, GDF3, CAVIN2, SH3GL1, KCNAB1, SERPING1, TMEM177, GRHL1, GEMIN6, MRPL23, EME1, THBS1, BEX3, MAST2, PIGR, DLG5, LDAF1, MRPS24, THUMPD1, SHCBP1, ASAP2, IGSF3, PHLDB1, GSTM2, CENPW, PRAF2, STK38L, GPAT4, EBI3, MARCHF3, PTCH1, NR2C2AP, TLCD1, DNTTIP2, THTPA, HSPBP1, MARVELD1, SLC67A2, CBARP, CCDC73, TLE2, STAB1, GNAZ, VTI1B, INPPL1, RAB31, SMAD6, FGF11, DNPH1, ZDHHC1, TIMP3, TOP1MT, NOLC1, MICAL3, ARMC6, CACNA2D2, HSPA12B, AFDN, NRARP, SULT2B1, SLC17A9, FAM117A, ZFP30, JAZF1, HSP90AA1, SELENOW, SRXN1, SLA2, PLXNA3, UBA7, GUCA1A, PIM3, EIF4EBP1, GET4, TLCD3A, PPM1G, PLEKHA6, LHFPL2, PLEKHN1, COG7, MLH1, ADAT2, CACNA1A, COX6B2, KHDRBS3, SELENOM, PTN, ASB16, CARMIL3, ADAM11, CDC25B, MAGED2, ATG5, PPCDC, AK4, RETSAT, FGL1, CPNE2, RCN3, AQP9, PDZD4, CEP55, SLC12A9, PSPH, CAP2, CFAP20, ITGB1BP1, RNF122, PHETA2, WRAP53, AP1S1, SYTL1, SPARC, SYDE1, TXNL1, SLIRP, FKBP11, SLC11A1, PDCD4, CACNA1D, CCND2, NRAP, ERCC6L, HEBP1, PPIL3, CELSR1, CCDC9, SYNGAP1, NAT10, CDIPT, MCM6, RFC5, ECT2, LAMA4, FSCN2, GFER, RIOK1, PDLIM7, PGM2, SIGIRR, DNMT3B, SCRN3, FAM43A, OGFOD3, RAD23A, MATN2, TMEM278, WRAP73, MRPS11, DDI1, MECR, ATG12, HIP1R, ARHGEF12, MAP10, CRYBA1, BCL7A, SSH3, FXYD4, CLTB, FBXW10, HMGN1, ISOC1, BEST1, ALDH1A1, CTBP1, ECM1, IGFBP4, DHCR24, GSDME, CLEC2D, FAM228A, ACADVL, TFB2M, PFN2, EPB41L3, RIMS3, HNRNPDL, SLC26A1, UACA, NXT1, ANKRD10, PPP1R3F, SLC16A2, HBEGF, VDR, THOC7, STXBP2, BHLHA15, SMO, PABPC4, CD248, CTNNBL1, POMK, ESM1, CCDC92, GRAMD2B, AQP1, CMSS1, POP1, MATK, EEF1AKMT1, PADI4, TAB1, DMPK, SLC25A45, DAB2, TACSTD2, ANK2, TMEM81, RTKN, ADAT3, SUGP2, THAP11, GTF2H3, FBXO44, YJU2, SDSL, WDR53, SLC6A8, PPP1R14C, TMEM191C, RPS6KA6, CDK18, POLG, POGLUT2, ETV5, RAD54B, IFT122, SH3PXD2B, GRPEL1, ADGRF5, IL18BP, PUS7, AGAP3, KRABD3, RMDN2, CEP41, ACADS, DUS3L, TENM4, SPINT2, CC2D2A, IRF2BP1, ZPR1, MAGED1, CDKL5, PLEKHA7, TBXA2R, ALS2CL, PTMS, PATZ1, GPR18, PRIM1, SLC20A2, SMCO4, BDH2, POLB, OIP5, CEP112, NHERF2, PTPRF, UNC45B, EGLN1, NUDCD2, NIT1, IRAK1BP1, ACP4, ROBO1, NDUFAF5, SYNJ2, PCYT2, SCRN2, SFXN5, COL1A2, FGD2, RIN1, SPTBN4, KLHL13, SRPK3, KCNH2, MUC13, PAQR4, BRI3BP, FBXL4, PSMA8, NECAB3, BLCAP, EMCN, AP2M1, ZKSCAN7, DNLZ, VCPKMT, ALDH1L1, PLXNA1, TMEM120A, EGFL7, PDE1A, POLR2F, TIMP2, TFR2, OTUB2, CAVIN1, TMEM106C, PLEKHG5, PLA2G6, SPPL2B, BEX1, TPRN, SFXN1, DNAAF3, H1-1, FKBP5, PARD6G, NADSYN1, MAP1B, ADSL, TCEAL8, TRAPPC4, CTTNBP2NL, NAA30, CACNB1, TJP3, AP1B1, GNA12, TOMM34, SFN, PPFIBP2, SPOCK2, NPHP4, NHLRC1, IGFBP5, LGALS4, MAGI1, MYL10, PGAP4, PPL, UBQLN4, ABHD17A, RRAGB, PLA2G4C, EPOR, DUSP19, ETV6, ACHE, LARGE2, ZNF235, DENND2D, POLR3G, CENPV, CCDC167, DESI1, ADGRG2, TBX4, PCDHB16, ARFRP1, TTLL3, NSUN5, SYT11, TUBA1B, ERBB3, RAN, BCL11A, TTC23, TOMM5, IQCE, FAH, FSD2, YJU2B, CRYAB, NUDT14, DCTD, TIMM10B, RCC1, ISY1, FJX1, CYP2E1, PYROXD1, WWTR1, AFMID, EXO5, MBP, CBX7, GRB10, PAK6, CTTN, GNB1L, DNAH1, NUPR2, PARN, ILF2, NME1, LMNA, PBX3, MBOAT1, INHBA, H1-0, SREK1IP1, LYSMD4, TADA2A, GALNT6, NTMT1, LYRM1, ADAMTSL5, HARS1, PEMT, ATG2B, TUBA4A, NMRAL1, CYP1B1, MARVELD2, ZBTB16, MYC, VASH2, PRRT1, HAGHL, ST6GALNAC3, RCOR2, WDR55, MC5R, PHLDB2, OMD, ATG4D, PRCC, UBE2E2, COQ5, SMAGP, TST, USP31, CAMSAP3, GALNT12, GPAT2, RIBC1, NPM1, TRMU, FANCI, SNRPB, RILPL1, MINK1, RANBP17, CLPP, PRKAG2, TNPO2, CXCL12, BUB3, COMTD1, SCD5, JOSD1, PALM3, SAFB, TSNAXIP1, SKP2, NCS1, STARD13, EIF4B, IMPDH2, ANPEP, GNAO1, DDX39B, OSBPL1A, IDI1, PYGM, SMIM11, DKKL1, LIFR, UPF1, SRSF1, ANKRD23, COQ10B, GRWD1, HSPH1, CARS1, NEMP2, MANF, CHML, DCBLD1, EEF1A1, PLCB3, LAMB2, FOXD2, JRKL, SLC12A4, METTL3, ERICH5, ABHD6, CCDC120, HSD17B12, TXLNA, RSAD1, ZNF512B, SLC35G1, GSTT2, AACS, LAMA5, TNK1, TRADD, TPI1, DGUOK, PARS2, RPP38, NEDD4, CHAF1A, RHBDF1, EVC2, ADPGK, LEMD2, TGFB1I1, FASN, H1-10, PRDX4, KCNQ1, SLC38A5, DTWD2, LRRN3, MICALL2, TMEM255A, FAT1, IL4, TMEM101, TGDS, PLP2, SCRN1, TRABD, HOXA9, FASTK, MIIP, LEPR, CIAPIN1, MEX3D, MMP11, RPS12, POLR2M, CUEDC2, FAM120C, DDX11, FAM167A, MTAP, PDE8A, ADNP2, PEX11G, TMEM64, UMPS, MGMT, EXOC8, ZAN, LY96, ADCY3, RTCA, PTPN21, RIDA, TIE1, YBX3, NANS, HOMER3, ELAC2, PRKAA2, FBXO22, LAPTM4B, GNG2, PPP1R3E, PTPRS, NAP1L1, STX2, DENND2B, HSPA14, NUPR1, TESMIN, HACD4, BEX4, NECTIN1, LDHD, TFCP2L1, RAB13, DAB2IP, ADAM8, IL12RB1, USP11, CDK20, PAK1IP1, SNRNP40, CPSF4L, AMMECR1, ZBTB46, SBNO2, DHPS, PTK7, AVPI1, MIF, RNF126, HOXA10, APH1A, SNX5, PKHD1L1, ABTB3, SEC61B, BEND3, RNF17, DNAJC17, XRCC1, MYH10, SLC5A6, PHF13, XPO5, EEPD1, JUP, PABPN1, PDLIM2, SYNGR1, ECSCR, SERF2, DNMT3A, DENND4B, DRC4, SLC1A5, ZNHIT6, HGFAC, NPDC1, PHF19, FAM185A, HINT2, EXOSC7, PLCXD1, GNAI1, FER1L5, ZBTB5, CDCA7L, RIC3, NEFH, TAL1, EIPR1, MATR3, PGAP3, DNA2, ARID1B, EXOSC1, TBC1D25, SPCS2, HNRNPA1, RGS14, CORO2B, TSC22D3, PTPRD, TAP2, LPAR5, GGCX, PTK2, RECQL4, ARMCX2, ABCC3, CCHCR1, SAPCD2, S1PR1, EPHB2, DEF8, ANP32B, ABCG4, CRYZ, CCDC85C, MTA1, CD72, FGFR2, FABP4, CCND1, BBS10, ZBTB25, SRC, RBP1, VWF, DCK, CNN3, IL17RC

Column: mmc2.xlsx-BM_up_1_5-gene
Caption: et al., 2016 (Figure S2A). As shown by RNA sequencing analysis on FL LT-HSCs (**Table S2**)  Table S2. Gene Expression Analyses in Fetal Liver HSCs in Control and Dpy30 KO Background
Genes (901): VAMP1, HECA, TBC1D2, TMEM106A, LRRC18, FAABTP, CNR2, TRAPPC2L, PRUNE2, PRICKLE3, KCNJ15, GNPTG, UNC93B1, SNX20, OTOGL, LCORL, CCL2, TLR9, RGCC, PLK2, ICOS, ASB1, LGR5, TCF7, GCNT4, RUNX1T1, UBE2T, SUN2, ST8SIA1, ROPN1L, DSP, CCDC142, ATP8B4, CD52, LYRM7, ALKBH6, KCNH7, DPT, KCNJ2, LPAR4, PGR, COL5A1, CPA3, ADGRG3, CMPK2, SPATA7, TECPR1, ROBO3, TMEM74B, KDM7A, FAR2, P3H1, TMEM144, MSR1, COX15, PYHIN1, PDCD1LG2, CXCR3, CARD11, BEND6, SPNS1, AXDND1, PIGF, IFI44, IL20RA, DIRAS2, FAS, TMEM86A, PLCD4, KCNQ3, FAM216A, ACSL1, GCH1, FOXP2, POLR2I, DMAP1, SHANK2, ALCAM, LRP11, MTG1, LIPH, FCRL1, FAM221A, LRRC42, GPC2, MAD2L1BP, ANO10, FAM234A, SLCO4C1, PHKA1, ANO8, SPIN4, NUDT22, POMT1, THEMIS2, ACRBP, CALR3, PLEKHM1, ITGA2, LIN28A, CD177, BET1L, ITGAM, MITF, ZFHX3, TACO1, TMEM18, MYDGF, BTG1, OPTN, PLSCR1, SH3TC1, TMC8, KCNA3, MAD2L2, CTSZ, NUCB2, DEDD2, ZFAND5, ST8SIA6, TMEM51, TESPA1, IRF7, PIK3R6, TULP4, NCAM2, MAP3K6, CCDC63, LMBRD2, IGSF6, EOGT, HVCN1, CDC42BPG, PTGS2, CCPG1, AFAP1, SRGAP2, TXLNB, PRKCA, ANTKMT, RAB36, KIFC1, SIPA1, NAT9, HCST, KDR, CEP126, DTX2, RNASEH1, DGKI, SYTL2, SCN3B, IKZF3, IL2RA, SIAE, TAGLN, CADPS2, BACH2, SLIT2, CSRP2, LIX1L, TBC1D30, CEP85L, MGAM, CMYA5, CYP4B1, ZNF250, SEPHS2, TCN2, SLC35D3, BASP1, TEX264, TTC21A, ATOX1, OSM, NUDT12, VANGL1, HS6ST2, ARX, RAD51C, TOX, MTHFS, NEDD9, NLRC4, LCA5L, TRIM9, CD38, PHYH, HPS6, ENC1, TLE3, WBP1, GPR160, RAG1, VSIG10, WDPCP, TMEM39B, EVL, ALDH4A1, ALPK1, STIMATE, PLS1, CNTN3, REL, CLEC1B, PRKCZ, SCIN, NCAM1, NME7, IL18RAP, MED20, SPTBN1, ZSWIM8, CNRIP1, FGD3, CDKN1A, EFCAB5, ADGRE1, ELANE, DUSP10, RBM11, SLAMF7, NXPH1, LSM10, NEUROD4, ANO6, SPATA1, RGS2, CCNJ, DOCK10, SELL, HARS2, ACKR1, RTN4RL1, TMEM243, MCUR1, EHHADH, PDE2A, ABCA13, NKAPL, DNAH12, GFOD1, NFKBID, LYPD6B, CSF3R, RPS6KA2, DDAH2, BPNT1, CNIH1, FAAP100, CADM3, CCL5, CSF1, TMEM52B, LFNG, COPRS, OGFRL1, RBSN, DNAL1, ENPP1, SNX31, AP3M1, SLC35B2, ATP8B1, ADGB, MOK, UROS, SELE, MCEMP1, MTX1, PIP4K2A, MYO1F, CCM2L, S100A4, FHOD1, TMEM258, GRM1, CCRL2, PDLIM5, SCN11A, NLRP3, RGS10, PROX2, UBE2H, FARP1, PCGF1, DNM3, PLBD2, SPRY2, PCLO, CD244, ALOX5, MAGI2, GABARAPL2, AMZ1, GFRA2, F2RL2, AMT, ARID3A, IL2RG, GALNT3, POLRMT, VPREB3, POLR3A, FAM181B, FADS3, UBA5, POU2F2, TIAM2, PDGFRB, ANKRD9, PROS1, MROH1, OMP, APOC1, H4C16, PGLYRP1, LYSMD1, AFP, CLEC4D, SPR, ADAMTS3, SLC31A2, USP35, AOAH, DNAH6, SLC24A3, STOML2, SLC26A9, HDC, PCED1B, TMTC2, SPECC1, PHF5A, TRIM47, PDE1C, PPT1, MSRB1, TET2, COQ10A, CEP162, HAVCR2, CTSF, TMEM9B, ILKAP, MTRF1, LPCAT2, RNF207, DPF3, OLR1, NDUFS5, DMKN, M1AP, SCYL1, ORM2, RAPH1, TREM2, GDA, GAS7, TLR8, ITPRID2, TCP11, SDC4, ID2, SGPP2, MAGOHB, ST8SIA4, GRIN3A, FCER1A, TXNRD3, RABL3, PRDM1, BRDT, ZFP36, GFUS, ELOVL7, MCOLN1, CD300LD, ZYX, RELT, ACR, PACRGL, LCN2, TAPBP, HPGD, CDK5, CPEB3, IL13RA1, GGACT, CD3E, ZNF219, BBS1, CCDC32, RCSD1, CCDC78, CCL4, MAP2, SEMA6D, ITGB3, DLG2, EDARADD, SLC16A10, SPEF2, SLPI, APEH, CHRNE, CX3CL1, MAP3K5, CEBPE, AMDHD2, RAPGEF3, SATB1, GRAP, SORL1, RAB4A, TRAPPC1, HSD11B1, FAM114A1, CASS4, ZCCHC14, RRP9, PEF1, MSRB2, CCNG1, HECTD2, PAX5, PRSS57, PCYT1B, NDUFA3, FMO1, CEP20, CFP, KRCC1, USP21, OTULINL, CMTM8, PILRA, PPIH, ITGB4, KRT80, ITPR2, ZCWPW1, ARHGAP8, PPP2R5D, PNPLA1, CLEC4E, SLC25A29, L3MBTL2, RIGI, HP, MRPL44, SGF29, MACROD2, SRP19, RAB19, VPS33A, RAB27B, CTSG, COL9A3, FUCA2, RUFY4, PHF24, STIM2, DHRS3, ARHGEF9, ST6GALNAC5, FFAR2, STX18, MILR1, CD28, CXCR2, MUS81, LCA5, DXO, DIABLO, DRAM1, RNLS, GLA, ABCD2, RNASEH2C, ART4, CIAO2B, CDC42EP4, PKMYT1, GALNS, SLC61A1, TRIM2, SUOX, IL1R1, ANKRD54, NMRK1, RNF150, ATRNL1, TMIGD3, DNHD1, CLNK, CPEB2, ARID5A, GCSAM, KCNIP3, EVI2A, CLDND2, RNF144B, GAPT, TSPO, PSAP, THBD, JAML, PPP1R16A, KCNK12, NHSL2, TRIM7, S1PR2, TUBA8, TRIM16, CCR1, STX8, EBF1, JCHAIN, UBLCP1, RAB5A, MPPE1, TLR3, BCAS1, NKG7, NME6, LRP1, ZCCHC24, CSMD3, LRRC74B, CLEC12A, STING1, DTX4, ZFP69, DGKK, BRSK1, GLYCTK, PDE4B, NR6A1, CST7, CERS6, ZSCAN25, CPM, DOP1A, NABP1, BEND5, CFAP36, ECHDC1, TUBA1A, RBM4, CLEC9A, TMEM209, CPED1, FCSK, SYNPO, CD226, PRRC1, SPATA6, CRISP3, SYVN1, NMRK2, SPTY2D1, TRIAP1, SLC28A2, PKD1L3, SH2B2, MYLK3, NFKBIE, NR4A2, CFLAR, SLC40A1, PIK3AP1, F10, SNAP47, IGSF10, INPP5B, AGPS, SLC67A1, CYBA, C3, FHL1, CLPX, GRAP2, LTB4R, LGALS3, IRAG1, JUNB, CD180, BIN1, P2RY6, HAAO, RSPH9, VSIG10L, MED26, DPCD, VPS37C, NIBAN3, B4GAT1, RANBP3L, ITGA1, SEMA6B, SLC6A9, PLXNB3, HACL2, IL18R1, DDX51, SLCO3A1, IGF1, CNDP2, HAGH, KLHL24, PDE5A, NLRC3, SMAD1, GALE, IL7R, RILPL2, BBS9, TYK2, CASK, MAML3, SLC43A2, VLDLR, GPRC5C, OPRM1, ITGAL, FMO5, NRG1, SRGAP1, LRRC8E, USP18, MREG, DNASE1L1, AP1S2, BCAS3, TM6SF1, PWWP3B, MLYCD, PPM1E, ABRAXAS1, PODNL1, SHE, XAF1, DRC9, PLAC8, BAX, UBASH3A, HAL, CLCN5, PROM1, ABCA4, MXD3, ACADSB, MS4A1, CD274, RBMS1, ZSWIM1, MLIP, FAM3B, DTNA, CITED4, GALM, ANXA1, JUN, ALKBH4, CHSY3, FGR, OSBPL5, EDEM1, BCL2L14, AGER, SH3RF1, CLEC5A, KBTBD7, NUP42, GRIA3, BMF, FNDC3B, IQGAP2, PPBP, CLCN2, PIM2, GSN, NFKBIZ, CEACAM1, TTN, DOHH, DCLRE1C, ZBTB42, WNT2B, CITED2, LRRC27, AHR, S100A10, HDAC4, ITPR1, SLC7A8, SGSM2, CD53, PRKX, IKBKE, PDGFC, NXPE2, RASIP1, POLR2J, NRP2, UBAP1, ACP3, PAFAH1B3, ARL8A, PPM1F, MYL11, TJP1, MRPL30, ARHGAP6, HINT3, NRG2, SOCS1, FCGRT, B3GNT8, CHL1, GUCY1A1, FECH, BTNL9, ABHD15, COA4, MEI4, ANKRD50, SOX5, ARMC2, CCR5, CMTM6, TG, PLD4, SUSD6, MEST, KLHL32, LRRC71, EMC3, ADAMTS7, NEDD4L, SFT2D3, PI4K2A, PPP1R13L, PRRG1, MPO, NAV1, HOMEZ, S100A11, SERPINE2, ATRN, KLF2, ATF3, KLHL21, PPP3CC, SLC4A1, ABR, CLEC16A, S100A8, SPAG17, ENTPD3, ZFP3, MRPL21, TSPAN2, ZDHHC7, CASP6, SYS1, EDA2R, ARAP2, LRG1, DCST1, PCDH7, SLC9A7, GK5, CFAP54, ICA1L, CD79A, RAPSN, RORC, COMMD1, FZD7, SLC2A8, ARL3, NRGN, TRPS1, SMIM19, FGL2, RAB24, NOTCH1, POU2AF1, PRDX5, SIK1, CROCC, CCR9, DIO2, RBFOX1, DYNLT2B, PEX26, RASGRP3, TMEM220, SQOR, CRADD, APTX, GPC4, JPH1, MUC5B, MIEF2, GRB2, GGTA1, MOCOS, KREMEN1, GAPDHS, HSDL2, RGS1, CLCN6, RHOJ, SLX1B, YIPF2, RSPH4A, ARSB, TNNT1, PTCD1, NCF1, CRISPLD2, SGMS2, XDH, PARM1, TGM3, B4GALNT2, TLR7, DOCK9, EPHX1, CD48, GPR15, SLC25A44, CEBPD, PEX13, MS4A3, ASIC1, CD69, SLC15A2, KIAA1217, DHRS7, ENAH, RUSC1, HSPBAP1, CELF3, GPC1, GNGT2, SPAG6, EML6, CYP26C1, GPR141, PMEL, SMIM3, KIF17, REEP3, VARS2, LINS1, THSD7B, CAMKK1, CSNK1G1, CPNE1, NPRL3, PDE4D, SRCIN1, SLC5A11, ANKRD44, CYBB, MEFV, PXK, GSTK1, SPA17, COL28A1, GSTM1, KLK8, CUBN, RAB7B, MEX3B, DOK3, TRIM68, APOLD1, IL1R2, RAG2, TIFAB, DGAT2, CHMP2A, PLEK, IL36R, KCNJ5, TERB1, MTUS1, MCU, IL2RB, ICOSLG, GPR19, SNX7, ETS1, ASB14, KLF7, FAM110C

Column: mmc2.xlsx-BM_FL_down_2-Unnamed_0
Caption: et al., 2016 (Figure S2A). As shown by RNA sequencing analysis on FL LT-HSCs (**Table S2**)  Table S2. Gene Expression Analyses in Fetal Liver HSCs in Control and Dpy30 KO Background
Genes (15): ZCCHC3, CD248, GTF2H4, CRYBA1, ACSL6, LAMB2, PLA2G4C, DNAH1, PKN3, FKBP11, KCNN4, POMK, IGDCC4, NTPCR, PSMG1

Column: mmc2.xlsx-BM_FL_down_1_5-1110038B12RIK
Caption: et al., 2016 (Figure S2A). As shown by RNA sequencing analysis on FL LT-HSCs (**Table S2**)  Table S2. Gene Expression Analyses in Fetal Liver HSCs in Control and Dpy30 KO Background
Genes (72): DNAH1, APC2, GTF2H4, ABI3, RNF122, FKBP11, LAPTM4B, MIIP, DUSP19, CDCA4, ERCC4, LCK, PUS7, TMEM81, GSTT2, POLE2, SYNGR1, NTPCR, TRMU, PSMG1, GEMIN6, HIP1R, EPHB2, HEBP1, DTWD2, TNPO2, PALM3, ACSL6, RIBC1, EID2, CIAPIN1, SMCO4, IGDCC4, MRPS11, MRPL23, SLC6A8, TFR2, PABPN1, MOB2, LDHD, POMK, CENPV, GDF3, CCDC85C, CRYBA1, TBXA2R, TMEM107, SULT2B1, PKN3, CDCP1, RAB11FIP5, PRKAA2, LAMB2, TTLL3, SH2D4A, NRAP, NECTIN1, ZBTB25, PPP2R3C, PLA2G4C, PPL, PTPRD, CXCL12, PGAP4, PRAF2, DRC4, ZFP30, CELSR1, CCHCR1, ANK2, RBP1, DPY30

Column: mmc2.xlsx-BM_FL_up_1_5-4930486L24RIK
Caption: et al., 2016 (Figure S2A). As shown by RNA sequencing analysis on FL LT-HSCs (**Table S2**)  Table S2. Gene Expression Analyses in Fetal Liver HSCs in Control and Dpy30 KO Background
Genes (112): POU2AF1, ANXA1, NCAM1, FCRL1, PDE1C, HECA, PLAC8, C3, LPAR4, NKG7, FGL2, S100A8, CPEB2, TIFAB, MCUR1, ABHD15, PILRA, HVCN1, RBFOX1, CCRL2, PARM1, TUBA8, TOX, GRIA3, DLG2, CLEC4E, ALOX5, HAVCR2, STIM2, DXO, APOC1, TLR8, VSIG10L, TRIM7, GRAP2, SRGAP2, TLR7, IRAG1, SNAP47, KRCC1, CX3CL1, RAB27B, CDKN1A, NEDD9, FAABTP, AOAH, ARID3A, ICOSLG, ITGB3, CITED4, RNF150, OLR1, TNNT1, ART4, IL1R2, HPGD, MAML3, GFOD1, CCNG1, TESPA1, PKD1L3, KCNJ5, PLEK, ELANE, SELE, THEMIS2, ROBO3, ROPN1L, CEACAM1, UNC93B1, CHL1, DTX4, FAR2, DNAH12, TAPBP, PPT1, ARAP2, UBLCP1, CFP, ARID5A, GFRA2, MUS81, DIO2, OPRM1, HDAC4, LPCAT2, GCSAM, MSR1, CITED2, ZSWIM8, FOXP2, CLEC12A, ZCWPW1, MYO1F, RUFY4, PRUNE2, CCL2, CRISP3, LGALS3, IGF1, CD53, GPR15, DHRS7, ITPRID2, ITGAL, PRKCA, EDA2R, FFAR2, PCGF1, SLC7A8, ATP8B4, CCM2L
